Gene lists read by software from the paper's tables and supplementary files (Rummagene). Names were converted to human gene symbols, whatever the organism studied; row order is not kept.

Genes (2423): SCNN1G, TLE4, PSMB1, GOLGA2, WAPL, PCLO, MDFI, TBL1X, ATF6B, SHANK2, DSC3, GTF2I, POLR2K, TRPV6, CENPA, RHOT1, MAP3K4, MDH1, LUC7L2, CDKN1A, ASIC3, FNBP1, CNPY2, NBPF15, ITGB1BP2, MAST3, CLDN16, IRAK1, SLC25A6, PRPF3, HDLBP, ATP6V1D, CLEC4M, DYRK1B, ODF1, KTN1, KCTD17, PPM1E, NRXN3, RECQL, SLC2A1, HTR2A, NGFR, SPEN, PSG5, DVL2, RPS6KA2, DLG5, EIF4A2, SPTBN4, STX11, FGF2, SCD, TECR, TGM2, ACTR1A, PPP1R15A, POLR2J3, TIA1, RBAK, CLSTN1, UPK1A, SLC35E2B, GLP1R, PELO, MAT2A, RAB31, INPPL1, YKT6, PLXND1, PTEN, WSB2, PGK1, ITPR3, MYT1L, TG, TRAF6, PBX1, ENO2, CUL4B, LSM5, DOCK4, LEPR, TBC1D1, MACROH2A1, GTF3A, UBE2B, PJA1, PRKCQ, TUBGCP3, MAPT, API5, FNTA, CD209, SRSF4, PRKAR2B, RABEP2, RAD23B, ITGA8, SAMM50, TLE5, SCHIP1, DNMT1, HBE1, PLAA, WDR1, UQCRC1, AHCYL1, HAAO, ATP5PB, CRB1, RER1, ATP6V0C, NRP2, GOLGA4, INPP5D, HSPA5, RANGAP1, TFDP1, RAB6B, EPS15, KIDINS220, GLRX, CNTNAP2, NUP153, CSRNP2, CASK, RAB3IL1, TFAP2A, SNAP91, ADD2, KRT16, TSC22D1, PPIL4, EIF4EBP3, RPS6KC1, RBBP7, TSEN15, TMEM70, DEK, FAM120A, PTTG1IP, BNC2, AMBN, APPBP2, AQP5, KDELR2, STK39, CACNA2D3, IFITM1, LGALS8, OLA1, AKT2, HLA-DMA, RRP9, SNCA, AGK, MUC6, SYPL1, PGRMC1, SLC30A3, FADS1, IL7, BASP1, ATP5PD, UBA7, IL9R, FSCN1, BTK, RGS4, TBC1D5, SAT1, PSMB6, UBA2, CAP2, AP2M1, RAB3GAP2, KLK13, FHL2, JPT1, CNKSR2, SNX17, CTSB, SLC1A6, SMAD9, ATP1B2, SPTBN1, INO80B, STAG1, MATR3, RNF5, PARD3, TBCD, LCP2, PKP4, ZDHHC6, RAP1GDS1, PPP4R2, CCR7, OTUD4, ATP6AP1, NECAP2, MON2, HNRNPUL1, PSMD14, CDK16, MCL1, PTPRU, SCN3B, HLA-DRA, TWIST1, USP39, ARVCF, JPH3, FLNA, APOBEC3G, GABRG2, GDAP1, USP10, ILK, CALD1, BCL2L1, ENOPH1, FEZ2, PECAM1, SMAD3, RGS12, AP4M1, GPM6A, IL1R2, SLC4A2, GRSF1, STRAP, DAZAP2, IL2, DAP3, NCKAP1L, SIX6, LIN7C, RHOA, PRKCI, TNPO1, CYB5R3, ZFPM1, BIRC6, ARL2, TJAP1, SMURF2, CSK, ZBTB17, RALGPS1, LAMP1, SBF2, IFI35, TXN, DNAJC6, FBXW7, CRLF1, CELF2, MBP, KCNJ15, PAK2, DDB1, TOM1L2, LMO3, CSNK1D, EEF2, MTF2, MAEA, TPM3, DYNC1LI1, DKK2, TCP1, LRRC7, MYH14, CADPS, ITGB1BP1, USP9X, AGPS, CDK6, SLC16A1, HSP90AA1, SLC23A2, DBF4, NUMA1, UBE4A, RFC4, PTP4A1, CD3D, DDOST, DCAF7, NUP205, SSBP2, UBE2A, SLC12A1, PIK3CD, ATP2B1, DAGLB, TCERG1, YTHDC1, SHB, CD44, YWHAH, L3MBTL1, CADM1, C11orf16, FAM153A, AMOT, STMN1, TMEM158, RRBP1, RAB22A, PDZK1, F2, PDCD2, MCTS1, RASGRP1, PLCB3, SUMO3, SLC6A12, TUBB, BCL6, NELFB, AVEN, FLG, NOLC1, DCAF6, OPTN, METTL2A, SRSF9, DECR1, TP63, CDK2AP1, OPRL1, KIFAP3, CD63, CNOT2, NCDN, TAF6, LAMA2, HSF4, GRN, CHRNE, ASIP, HTR4, PI4K2A, AP1B1, PNMA1, KIRREL1, LGALS3BP, FBL, SERPINB1, CDKN2D, PACS1, PPP1R2, LRP2, LAPTM5, CYP2C19, TPGS2, NRXN1, SMARCA4, PMEPA1, NPR1, RBM25, GFRA2, BPTF, SS18L1, VBP1, SLC2A4, CCT2, KLC1, VDAC1, G3BP1, KLF6, TGFB1I1, FLT4, PDE4D, MKRN1, IL10RA, GJC2, PCNA, PRRG2, GTF3C3, LNX1, NCF1, CMAS, AMPD3, RASSF2, NARS1, MVK, DAG1, ATN1, ABCB1, GRK2, SMG6, CPNE3, DOCK3, P4HB, ARHGEF9, KIF14, PPP2R1A, EVI5L, DLG4, TACC1, HLA-DPB1, RABGAP1, CBX7, ZBTB16, MPP1, SOCS4, USP7, RGL1, MEF2C, PLEKHB2, CCDC91, MTMR3, JAG1, PRKCG, CLCN7, BCL2, ANKS1B, HNF4A, DPP4, PTS, HBG2, PSG9, SYNGAP1, C7orf25, ARHGEF7, RIN1, PATJ, NOP53, TYK2, ATP6V1H, ITGB5, PARP4, CBFB, M6PR, E2F4, SAA1, VAT1, ADRA1A, ABI1, XPOT, HMGXB4, PPP6R3, CIB1, TPD52, CD151, TEF, STX6, GAK, PSMC2, GABARAPL1, TLN2, HNRNPA1, KCNK3, CD164, ACTR10, SRPK1, MMP14, AMFR, GM2A, TAX1BP1, DROSHA, GMFB, CCT6A, ROBO2, PPP5C, CHEK1, DLG1, RASGRP2, GMFG, NMT1, AFTPH, ATP6V1C1, TNFAIP8, ATP6V0A1, ADGRB2, LRP8, CD200, TBX2, SRSF7, TAF15, SCAPER, HNRNPU, CAMSAP1, TAF11, TRAPPC4, ARID4B, TXNDC9, OPHN1, SIT1, INPP4A, NUP98, HMGCL, STAT5B, TNFSF13, CNKSR3, OLFM1, CORO1A, ENAM, RCAN2, CALCOCO2, EPHB4, FNTB, LOXL2, GATA4, GNG12, NEBL, ABCA2, CSE1L, PEA15, CSN2, CAMKV, UBA3, CCK, YES1, GPSM3, ICAM1, MIEF1, GNAO1, GNB3, DUSP6, IFT80, PTPRC, SOCS3, PPP2R5E, EFNB3, CD180, NFATC4, PKD1, SDC2, DNAAF5, ITM2B, GPD1, TAP2, ABAT, U2AF1, UGP2, CAD, EMILIN1, RPA2, DENR, PIK3R2, COL1A2, WIPF2, UBE2K, MBD4, CCHCR1, TARBP2, ZER1, DOCK9, EIF4A1, WNT6, MAP4K4, SDCBP2, PAFAH1B1, PTPRN2, TK1, LCK, STEAP3, BUD23, PPP2CA, LEF1, NMRK2, CD36, FCHSD2, CSNK1G1, MAPKAPK3, TGFBR2, MAPK9, NRXN2, SRGAP3, PTH, SPTAN1, FKBP1A, FSHB, MAP4K1, COMMD10, PPP4R3B, ACOT7, IRAG2, ARHGAP15, VAV1, TBCB, CASP5, TUBA1B, ZFPL1, STAU2, TIMP1, PKN2, BCAS2, ITGA4, UCHL3, BAIAP2, PITPNA, GAD1, CSF2RB, ANXA9, HSPA12A, KCNJ4, IL2RG, MKI67, COPB1, MLF2, GAD2, DDX5, PTPRG, PLSCR1, SH3GL2, ADRA2B, TXNL1, ZC3H15, GNA13, TARDBP, COL4A6, AHCY, OPCML, ACTN3, RPS3, PHPT1, PDE2A, MAFF, PAK1, FBXO9, FBXO3, NUFIP2, SAA2, PLCB1, NFASC, DIO3, OSBPL3, SLC12A2, GNG13, PRKAR1A, CD79B, TMED10, HMGCR, ATPAF1, GALC, HSPBP1, C6orf62, DLD, NUDCD3, MECOM, NFIB, GNB5, RAB6A, MFNG, S1PR2, PDE6D, FOXP3, G3BP2, RAB33A, PPIB, RGS7, TRIM28, MPP4, TRAF3, CCND2, COPS5, PSMB3, EAF2, XDH, ZFAND6, PPP2R5C, KRR1, PNLIP, ATP2B4, KCNJ1, BCAN, MLXIPL, RCN2, GJA1, MTA1, RASA1, AZIN1, STAG2, TSPO, MPDZ, WDR62, TCEAL1, ACLY, COX5A, MAPRE3, TIMP2, HDHD2, ITK, SLC9A7, EBP, ADAM11, PRKCA, TCL1A, RPL27A, CNTROB, SNU13, TRIO, NECTIN3, LDLR, APBA1, EIF4G1, VCP, MFN1, EFR3A, TAB2, FANCL, RSRC2, ARF3, FBXO28, TEX11, HTT, LCN1, GOLIM4, POU2F2, PLCL2, RNF146, TMOD3, KRT8, GJA8, ELAVL3, TICAM1, TLK2, CDC27, CBX1, CDCP1, CANX, NSF, KIF11, ETV6, MST1R, GATM, MAPK8IP3, INSIG1, GJA3, CSNK1G2, TASOR2, ACAA2, ATF3, CCR9, MTAP, NPHP4, NFIL3, ACP1, RGS5, HGS, CELF3, TP53BP2, APC2, YY1AP1, MCM4, NFYB, LEPROTL1, ADCY3, GRM8, NCF4, FZD4, GLS, SPOCK2, ADAM2, PLOD3, ADRB1, KHDRBS1, ILF2, METAP2, FKBP1B, NLRC3, HIF3A, BRF1, GRIK4, FBLN2, CHIC2, DUSP1, CCT7, STX3, CAVIN1, FASTK, ARHGAP17, HTATSF1, ATP1B3, STAT1, ART1, GRIA2, RNF11, DHX9, ECHDC2, BMERB1, CSF2, LIMK2, P2RX6, GRIN2A, FXYD1, NREP, TNFRSF25, FBXL7, ZC3H13, SIRT1, CLDN8, NAE1, PCSK2, TJP2, ERCC2, ERBB2, EIF2AK1, TSPAN4, DBN1, PSD, SERPINE2, SLC1A4, CBX5, PRCP, PSMF1, MED26, SRP19, PBX3, CCL16, ITM2C, NFIC, HELZ, SKIL, CALM1, SCOC, DRD3, ERBB3, SDCBP, POLE3, GCH1, RPL19, DPM1, RPN2, RTN3, CSNK2A1, YTHDC2, HAPLN1, HIC2, IDH3A, FANCC, POP4, ARF4, SUB1, EPHA2, HNRNPH2, SNF8, PPP6C, LIN7A, SSBP1, AANAT, IRF4, HIF1A, PDXDC1, EIF4G2, CAMK2N1, SLC25A3, YIPF5, PFDN2, FXYD3, OCLN, FYB1, TBR1, CYFIP1, PCCA, BAALC, SOX6, CDC42, QKI, RNF114, AP3M2, CDK5R1, ACTR3, HNRNPR, CAPRIN1, PEX5, RAB7A, AASDHPPT, ECT2, VDAC3, EXT1, ZMPSTE24, CSNK2B, RRAGC, CSHL1, UCHL1, SYMPK, KCNJ12, PRMT8, CD8B, MAP1A, PSMD6, DHX15, SFN, FECH, LTBR, FKBP8, KIAA1191, DYNC1I1, SLC22A6, SORBS3, CRB3, CNTNAP1, SMPD1, ACSL6, GNA15, FXR1, CLU, R3HDM1, PRDX1, CAT, PBXIP1, CYP11B2, CIAPIN1, SERINC3, RAC1, CCT5, CFL1, BTBD1, ECE1, UBQLN1, TOPORS, CSTB, THPO, FUT7, RPL14, MYC, HEYL, ASXL2, SERPINI1, ITGA11, HMGA2, WDR26, SEMA6A, ENOX2, TAOK2, PRPF8, CHRNB2, RBFOX2, UCP2, CLDN2, ERCC3, RNF41, SLC12A9, DSCAML1, SFTPB, CNOT6L, WTAP, CIZ1, MYBPC2, CSF1, RAD51C, TSPAN15, KRAS, AMELX, YBX3, CD4, VANGL2, IMMT, RAX, FKBP6, PIP4K2A, MEAF6, SSX2IP, RIF1, NUP88, TST, FADS2, HOXB13, PRSS8, MYOG, MAST2, TRIM59, ITGA9, RRAGD, HTRA1, IRF5, PQBP1, ACTB, MAP3K11, LDB2, GRIN2B, FGFR1, LAT, TSG101, MAPK6, PVR, ETS2, KPNA2, SORBS2, HINT1, GSTA4, CYCS, CYTH1, UBE2N, COIL, CRIPT, RAB14, TYMS, DNM1L, ITGA2, IL6R, AQP3, KPNA4, PRDX4, RPLP0, NCOA2, THY1, YWHAG, BUB3, BTRC, PDIA3, DEXI, DSG1, BRME1, PSAP, WASF1, LAD1, GLRB, DDX18, PTPN12, APOA4, LIG4, RAN, MED13, NEUROD2, UROD, COMT, SVEP1, PDIA2, SLC3A2, L1CAM, IGSF8, FBXO2, CLK3, ARHGAP1, CST3, DUSP12, TMED2, HSP90B1, CAPN2, SLC17A7, PDGFRA, ZNF646, ARHGEF2, RPS6, BRCA2, SIMC1, PRRT1, JAK3, GRK3, TXNIP, TUB, NCAPD3, LASP1, PPFIA1, GNG5, BCL11A, DBH, SEH1L, ESD, ELL3, PIK3CB, HNRNPM, REPS2, CDX2, VAMP8, LRP1, IMPDH1, CXCR2, REG3A, AKAP3, WDR7, VAMP3, PSMD2, HEXA, KIF2A, C1orf174, MYO1F, DDX24, UBE2L3, DSG2, UBE3A, ATP6AP2, SCN5A, LAMC1, MAPK8IP2, TMEM50A, DDX54, IPO7, CCT4, DNAJB1, ZYX, TCOF1, ZNF207, ESR2, CHERP, MED22, CCDC134, PUM1, ZNF512B, TJP1, RHOQ, DHCR7, NIPSNAP2, NF1, C11orf58, ACTA1, CXADR, SKP1, IDH3B, CLTB, CLCN1, AK3, STK11, ELL2, TAF10, SRI, ICAM4, SIRPB1, SLC12A3, CPNE7, FAM241B, FOXA2, TJP3, CD53, RGS6, MAP1B, KIT, HPRT1, HNRNPAB, EFNA3, SNX4, GRM4, CDYL, SYT13, DYRK1A, SERPINC1, ETF1, PXN, TUFT1, LAMA3, TTLL5, SEC24B, KIAA0232, PCBP3, ENSA, LTBP3, DOCK2, KCNMA1, CXCR3, CANT1, KRT1, AK5, MTDH, CD27, GET4, CLCN5, ARHGAP35, INO80D, HNRNPA0, ICAM3, HOMER1, SLC30A9, RAC2, SRSF10, RHAG, DARS1, NONO, ACSL3, AFF1, PTPN5, RENBP, TRAM1, DNM3, ARPC2, RASA4, RAB27B, DLG2, SYN1, GAP43, FZD7, E4F1, INHA, TRIM37, DNAJB6, CAP1, AKAP11, AKTIP, SYNGR1, FOSL2, HGFAC, SPINT2, PFN2, RBPMS, REM1, PIM1, C1orf216, FOXO1, MUC2, ARL8B, CDC37, CD79A, VSNL1, KLF5, GRIK3, TRIP10, ZSWIM8, ANK2, UPF1, NBL1, ANP32B, ID2, GATD3, MYCBP, DYNC1H1, ARHGEF4, ULK1, LPAR3, EHBP1, RAB3A, ANXA11, VPS26A, ADGRB1, TH, PLEC, RGR, CTTN, LIN7B, UBE2H, ATXN10, SFPQ, KEL, SLC29A1, SIGLEC7, SPTB, CACNA1G, ATP5PO, HADHB, MOB4, KARS1, EIF1AX, GSTO1, GUCY1B1, NSMAF, SCARB1, TNC, NFATC3, GMPS, CD34, CD38, MTMR8, JAM3, NTAQ1, ARFGEF1, PTPRS, COXFA4, COPS4, SUMO1, IARS1, CNPY4, PDLIM7, ZNF335, SLC9A5, TRIM29, FADD, PRKACB, FES, PAK5, RELA, ST14, SPAG9, XPO1, YWHAZ, SRP68, HNRNPA2B1, FRYL, ZBTB7B, ITGAD, SPARCL1, WDR89, RAD21, HNF1A, LYPLA1, PGAM1, ANXA7, DERL1, FCGRT, ECM1, ABRAXAS2, CYP11A1, TUBA1C, TNXB, PAK4, SELPLG, RNASE6, PARK7, BMAL2, NME1, FOXN3, TSKS, GSTK1, NKX2-8, IL7R, EIF2B4, ACTN4, WAS, CLDN19, SERPINB9, PACS2, SF1, TAGLN2, MAGI2, SLAMF1, CRHR1, NEK9, CYBB, USO1, HLA-B, SMAD2, TSSK2, EPHB6, MAD2L1, LAMB2, CLASP2, FOXO4, GNB1, RNPEP, SMAD7, ITPKA, AKT3, TUBB3, RUNDC3A, BAZ2B, TRIB1, ELOVL1, DRG2, MAP4, TGOLN2, DYNC1I2, PFKM, EPB41, H2AZ1, ENO1, RMND5A, MPP2, MMP25, KRT2, TMPO, MCMBP, LTK, HMG20B, ITGA5, TNPO3, GOT1, PEBP1, UBA1, RBP3, GJB1, CDH18, ITGA6, SCFD1, NFIX, GNAS, TRIOBP, COPB2, KCNIP3, LAMP2, CCL22, MRPS10, EPRS1, NR4A1, CAPZA1, CAB39, PSEN1, DIRAS2, LRPAP1, TRAT1, MRPL12, HTR2B, ATP5MC3, TAF9, TRAF4, VANGL1, H2BC13, GNPDA1, MADD, EVL, IL13RA1, BNIP1, GATAD2A, DPYSL2, ACTR2, BDKRB2, PHLDA1, COL6A1, CD99, CHST12, F10, GRIN2D, APOE, CLDN6, COPS6, NLGN2, MAGED1, CCL21, DMD, CLDN7, ITGB2, NOMO1, SUN2, CXCR4, MED4, MNAT1, SNW1, COL9A1, CTNNA1, DHX29, GNAI2, ZNF473, CDH10, AGGF1, PTPRR, CCDC93, PTOV1, RPS6KA1, LAMA1, CCIN, PSMA2, PTGER3, KITLG, WIPF1, PAX8, SINHCAF, RPS6KB1, SF3A2, ADAM19, PSMC6, UBE2D2, ATP6V1B2, CD48, GGT7, FBXW2, MAGI3, HSPA4, ITGA10, VPS4B, FLNB, CAMK2A, POFUT1, SERTAD1, CMPK1, RHOD, ATP6V0E1, GJB6, ELAVL1, IGF1R, ACTL6B, NBEA, AHNAK, ALMS1, SREBF1, RSF1, KIFBP, CENPB, CNOT8, CD81, CREBBP, DAPK1, TBCE, OBSL1, LRCH4, PCDH9, SYT11, JUN, UNC13D, HLF, RHOG, MTMR9, RHOH, SURF4, SUPT4H1, BRD4, CLEC4F, PYCR1, ADAM9, CDK4, BEX1, PRG2, DNPH1, GLRX3, SUCLA2, CLTC, NLRP1, SEC62, BTG3, CSNK1A1, PAFAH1B2, HTR2C, THRB, GP1BB, SLC4A1AP, RALA, LRPPRC, MYL3, PSMD9, PSMD12, NRG1, HSPH1, B4GALT1, MTHFR, RHOC, SCP2, PSMA1, SV2B, SHC1, KCNJ2, TMED1, ZFP64, DDX21, CD6, ARHGDIG, DAAM1, LHX4, TSPAN6, SELL, CDH5, VAV2, PTBP3, CD2, GLI1, SERPING1, NUP214, ENC1, BICRAL, SSTR3, RPN1, CD1E, SYT1, RABEPK, HPCA, PCDH1, RAI1, TSPAN17, TFR2, DAB1, STAT4, STMN2, EIF2S2, IGFBP7, KIF5A, ELMOD1, TPO, MARK2, GRIN2C, MAP2K1, TIMM17A, ARPC3, BEX3, ITFG1, HSF1, SKIC3, RB1CC1, NBPF14, CD59, SYNGR3, PPP1R9A, MAP2K4, NIPA2, RAP1GAP, SOD1, PAX5, SCAMP1, UBE2I, TTLL3, FN1, SERPINH1, GPRASP1, ATRNL1, GLB1, SART3, TUBB2A, PLOD1, CDH15, SLC25A4, VCAM1, RIMS1, TERF2IP, SDC1, NET1, ZNHIT3, EIF4EBP1, MAL2, CRMP1, NOL11, BCAT2, EZR, PAICS, VCL, EXOC2, DDAH1, TRIP6, ATP5F1B, PAPOLA, MED17, PALS1, NRCAM, AKAP8, SRSF2, NMNAT3, CD55, HADH, PPIF, IRF8, GULP1, FBXW11, KAT7, IKBKG, GSN, YWHAB, WDR47, PIP5K1B, ARAP1, BCLAF1, PPP2CB, CDK5, PIGK, NR2F6, ARF1, PRDM2, TBX19, PRDX6, SMAP1, MEN1, PTGES, YWHAQ, F11R, DKK3, SNAPC2, PTPN11, CCDC22, GABRB3, PCDHA4, ATG5, MAPK1, VAMP2, WNK4, COPS3, MMP2, RALYL, PTK2B, PRORP, UPK2, NAPB, LTB, DDT, CUL3, KISS1, RCOR2, RPS6KA3, ADGRL2, NHLH1, TBC1D8, SON, DMXL2, SMS, KLF9, PNP, RAB18, CSTF2, DYNLL1, CTNNB1, CD47, SSR1, YME1L1, STXBP2, TNFRSF10C, UBXN4, MYBPC3, RAP2A, CACNA1B, RALB, FGFR2, APOA1, HNRNPK, CSPG4, DEGS1, EHD2, IPO8, PSIP1, BCR, CALM3, SMG1, SAFB, CSN3, TNK2, PLXNB3, ANK1, AKAP13, SVIL, PINK1, SYNCRIP, RAB11A, CPNE6, VEGFB, AUH, EBNA1BP2, NCBP2, WWOX, ITSN2, RBM5, ARL4C, MAD1L1, XIAP, FDXR, PSMD10, ATXN1, GOSR1, PAPSS2, PARD6B, ADRB3, PRPF38B, BBLN, ST8SIA3, PLCG2, AGPAT5, TMF1, ATP1A1, PSG3, HGF, GLO1, RHEB, CTR9, TWF1, SLC25A12, NPTN, TGFA, PLPP1, UNC79, MORF4L2, CTRC, HBG1, SCN4A, FBLN1, RELN, NCOR2, LRRC40, EZH2, CCNH, DST, RPLP1, MSMO1, CLIC2, SPCS2, TMEM109, MAGI1, VMP1, PLSCR3, KCNAB2, GRIK5, SMARCD1, IRGQ, GNG3, RFK, ARPC5, USP1, ATP2B2, SYNJ2, ZMYND8, DOK1, FASN, XK, SYN2, PARD6A, SRM, CAMK2B, PPP3R1, PRKCZ, SIRPA, PTPRN, MAPRE1, CD69, TSPAN7, COL4A1, FZR1, MAP2, DNAJC10, DNPEP, HEXB, DDX46, BMP3, VGLL4, GRIN1, CFTR, SRPK2, PAX6, IGFBP5, FLT1, IQGAP1, PTK2, WBP11, BRAP, GGT1, TOP3B, BMP8B, CHN1, DGKZ, EPS15L1, KIAA1549L, MAST1, HSPG2, EIF2AK2, BTBD2, PLEKHA2, RAG2, TOMM70, PBRM1, TDP2, COPS8, PTPRB, CAMK2G, PRKCB, SEC16A, CSH1, HMGCS1, BABAM2, PRMT2, ABCA1, OGFR, PSD3, MRC2, PDE1B, KPNA1, CPSF6, ARHGAP5, CTNNA2, MDH2, CLIP1, SGK2, SORCS3, GRIK2, NOMO3, CD3E, ZFYVE9, UPK3A, BCAM, FHIT, MTX2, PSMA3, MAP3K13, NHERF1, STXBP1, DGCR2, SEMA3F, CNBP, UBTF, PDLIM5, ADRM1, LOX, CAND1, NCALD, ELP1, RAPGEF6, PLXDC1, AHRR, ARHGEF16, CHCHD3, GH1, UBE2C, NOVA1, LY9, CDK19, ARTN, PREPL, PWP1, CLDN1, UFL1, FRMPD4, CLINT1, NOP56, ARCN1, PSMD11, SGTA, TGFBR3, PDCD6IP, ACTR1B, STAM, SMAD4, USP11, RAE1, DNM2, RASSF7, NR1D1, UCP3, RBMS1, SARAF, ITGB1, CLDN4, GNAI3, FDFT1, CAMSAP2, STK24, TSLIG3A, GNG2, APTX, ZNF587, TMBIM6, SYNPO, MAP3K7, CSH2, TAB1, CHD9, SP140, ELAVL4, PLEK, TRIP4, ATP5F1A, TNFRSF21, CACNG2, ASNS, NF2, FDPS, ESRRA, FYTTD1, SASH3, RIN2, RNF40, PHC2, ANXA4, GABARAP, AKAP6, CAMTA1, RPA1, ACBD3, EPS8, RUSC1, TRIM33, ARSF, GOLGA5, NTRK2, SPARC, KCNAB1, NBPF8, GAB1, COL5A1, TM4SF1, MEF2D, CD19, WIPI2, SIGMAR1, SEC63, PRMT5, EPB41L3, TSPAN8, DUSP5, DENND4A, ITGAV, EPCAM, HNF1B, EAPP, CCNE2, PPP3CB, UNC5CL, NUCKS1, LAPTM4A, RASAL2, SRP72, HNRNPDL, LMO7, DDX3X, CYLD, KRT32, ADM2, KCNA4, TCAP, PSPH, SORD, PFN1, RIPOR2, BCKDK, TIMP3, RPL28, SLC7A1, PRKCE, ZMYND11, MARK1, PRRX2, SLC12A5, MRTFB, IPO5, LAMB3, RCOR1, SRCAP, BMP7, PTPN18, REEP5, RAB13, COL14A1, DIAPH2, PDE4A, STRN3, UBQLN2, PUM2, CLEC2D, NAP1L2, DHCR24, AP3B2, TIAM1, OAT, HERC1, UPK1B, GLG1, OPA1, SART1, AKAP9, MAP2K7, KCNH1, CDC42BPA, SHROOM2, EWSR1, PARD6G, ACY1, RAB1A, HNRNPA3, LYN, TRPC4, MED1, RIMS2, HMGA1, BBC3, PSMA6, SNX2, AMN, GAPVD1, PLAT, CA12, CD46, BLK, ZFR, THAP12, DDX1, HNRNPH3, SAP18, PABPN1, TSPAN3, CLTA, ANAPC5, SCAF11, RAC3, SMNDC1, MAPK12, CHTOP, RAB5A, INS, CAV2, RECQL5, ITGAL, HACD3, KALRN, AMHR2, NCS1, KCNQ3, CABIN1, B2M, NDUFAB1, GCM1, MMP7, SYT5, MARK4, EXOC6B, ACVR1B, KCNQ5, MYO5B, PTP4A2, CD82, PTPN6, EIF1B, GNPTAB, ROBO4, RHOBTB1, TAF5, ST13, ADAM15, TSN, CBY2, PF4, PICALM, MTMR4, PSMC5, SMC3, MCM6, FEZ1, NME2, ALAS1, ELMO1, ALDH9A1, GJC1, DTX3, CD9, IGFALS, MOAP1, PDCD1, ARMC6, SETX, STAU1, GFAP, PRKRA, WWC1, ZMYND10, KLK3, MVD, UPK3B, NUP85, TGFBR1, NID1, PTPRA, SCAMP5, INA, SPP1, SET, ACAP1, VAMP7, TM9SF2, SRPK3, TLN1, MSN, PPFIBP2, GLS2, XRCC5, DCTD, PITHD1, TNFRSF13B, PCNP, ATP6V1E1, MAP2K2, ABL1, CD52, AVPR1B, LGALS2, APOD, UBE2D3, SMC4, SH3KBP1, CGN, RAET1G, PAPPA, RPL18, LDB3, RNMT, APMAP, HSPA9, ITPR1, SNAP25, EIF4H, VCAN, CHD3, PDZD2, PTPN22, NAP1L5, HAT1, MYOC, HR, TUBA4A, PPP4R1, NDEL1, KIF1B, KRT5, SERBP1, PCDHGC5, PLEKHA1, EPOR, NR1H2, AGFG1, AKR1B1, PPFIA2, PCMT1, PSMA5, AFDN, GABBR2, DLG3, MAPK10, VDR, ITCH, CARD10, TAX1BP3, FOXK2, NGF, PTGFRN, ADD1, PTPRF, THBS1, POLR2B, UQCRC2, PRPF40A, TOP1, TOMM20, HNRNPD, GANAB, TGFB1, TMSB4X, NHERF4, TERT, TOPBP1, IL4, DNAJA2, NEFL, ILF3, PFKL, HCLS1, SMURF1, CUL1, LYAR, F2RL2, RARG, NDFIP1, GAA, DSTN, IRS2, IL16, PTGES3, CCSER2, PTAFR, ERC2, CD247, SLC9A6, LYPD3, YAP1, ATP2A2, ADCY1, TRIP12, LRRC4C, SFI1, EPAS1, BAZ2A, ANXA6, PSMG2, HADHA, ARL6IP1, EIF5, CASP2, TCF12, RANBP3, TMPRSS2, TRAF3IP3, ITGA1, DAZ4, GH2, COL1A1, SH3GLB1, SLA, LARP4B, LGALS1, FGA, ATP6V1A, PEX11B, EIF3K, CAV1, RO60, PTRH2, KPNB1, PIGQ, LAIR1, HLA-DMB, MXI1, USP22, MATK, USP14, KRT10, NEFM, NFKB1, OXCT2, TNFRSF12A, SYP, RACK1, XRCC6, CKAP5, PRDX5, C5orf22, GCDH, SUZ12, CACNB2, EEF1E1, SCNN1A, MAGEA6, KCNJ10, LPXN, GGA3, UBE3C, JAM2, CLDN5, PSMC1, PRNP, SP3, USP8, ATRAID, TNFRSF4, TFRC, SRP9, RTN1, USP33, EHMT2, ATXN2L, MAPK1IP1L, TIMM23B, PFDN4, EPHB2, CAPNS1, CSNK1E, CLCA2, RRAGA, F11, NPC2, NDUFC2, CACNA1I, NRSN1, REG1A, DMP1, KIF3C, ARNT2, GBP2, PPP3CA, KCNQ1, NGLY1, HIVEP2, NECTIN1, SPTLC1, AKR1A1, LSP1, IDH1, KPNA6, KIF3A, MED23, EGFR, ADCYAP1, TIAM2, AMPH, AQP2, RUFY3, ANOS1, BTBD8, VMA21, ATOX1, CAPZA2, CREM, GIT2, EIF4E, RFC1, THRA, ANXA5, GORASP2, CST7, MYOF, PDCL3, ASTN1, ADRA1D, ARHGEF6, PRDM16, MMP11, IARS2, SNX6, HNRNPC, SLC4A3, NELL2, ELF4, SRSF1, SYNJ1, RPLP2, TTC3, SCRIB, PSMD1, MAPK8, SDC3, CLDN11, B3GNT2, UTP3, LIM2, VIM, MGAT1, RTRAF, CABP1, NLGN1, SMYD3, VTN, ISCU, GTF2H1, MCC, CLDN3, ABLIM1, PAAF1, PHF20, DCTN3, CCDC47, RBM4, RBMX, GNAZ, FLI1, PICK1, PTPN14, ZNF592, GJB3, HBEGF, UBE2V2, HECTD1, LCP1, AKR7A2, OXCT1, NOS1, GHRHR, TNFRSF1A, PZP, RNF32, EIF3D, GUCA2A, F2RL1, TTLL12, HDAC4, ITGA3, PDS5A, SCG5, ATP5F1C, KCNQ2, SCAMP3, STS, RARA, ACSL1, RTN4, PARD3B
Column: pone.0060333.s014.xlsx-File_S4-Unnamed_2
Caption: **File S4**  List of the human proteins predicted to be involved in the early steps of HCV infection.(XLSX)  Click here for additional data file

Genes (11): FHL2, SERPINC1, CSNK2B, FBLN1, APOA1, VCAN, THBS1, FN1, FBLN2, ITGAL, TGFBR1
Column: pone.0060333.s008.docx-0-Gene_symbol
Caption: **Table S1**  List of secondary interaction partners associated with other HCV proteins.(DOCX)  Click here for additional data file

Paper: PMC3625227 (part 2 of 2)
